Paper: PMC4128258
Gene lists read by software from the paper's tables and supplementary files (Rummagene). Names were converted to human gene symbols, whatever the organism studied; row order is not kept.

Column: main.nxml--Gene_ID
Caption: used as a reference gene. A complete list of primers used are listed in **Table 1**  Primer-probe sets used for normalized, relative quantitative PCR for the genes under study. Pre-designed TaqMan® gene expression assays from Applied Biosystems® were used to quantify gene expression. To minimize the influence of residual genomic DNA contamination, genomic DNA elimination using the QIAGEN method during RNA isolation. Additionally, where possible, primer-probe sets spanning multiple exons were used to further reduce potential for genomic DNA interferenceCYP1A1CYP1B1EPHX1GSTT1GSTM1XPAMT1AMT2AACTB
Genes (9): GSTM1, EPHX1, XPA, MT2A, CYP1A1, GSTT1, CYP1B1, MT1A, ACTB
